Paper: PMC7846573
Gene lists read by software from the paper's tables and supplementary files (Rummagene). Names were converted to human gene symbols, whatever the organism studied; row order is not kept.

Column: 42003_2021_Article_1647.nxml--Gene_ID
Caption: FANCD2 peaks were enriched in genic regions compared with randomly located peaks (Supplementary Fig. **1**)  Genes most enriched in FANCD2 after APH treatmentIMMP2LDOCK1EXOC4FHITSPATA17PTPRGSMYD3DPYDPLCB1DCDC1GRID1FARS2RABGAP1LPGCPSHANK2PARD3BNBEAFHOD3SLCO3A1XYLT1GPATCH2MAD1L1PRKG1MGMTFOXP1WWOXSUCLG2KIAA1328HDAC9TBC1D22ATRAPPC9DIAPH2
Genes (32): IMMP2L NBEA XYLT1 DCDC1 RABGAP1L PARD3B KIAA1328 SMYD3 FARS2 SHANK2 FHIT GRID1 DPYD HDAC9 WWOX MGMT EXOC4 FOXP1 MAD1L1 PTPRG PLCB1 SLCO3A1 DOCK1 FHOD3 PRKG1 SUCLG2 DIAPH2 CPQ SPATA17 TRAPPC9 GPATCH2 TBC1D22A
